Gene lists read by software from the paper's tables and supplementary files (Rummagene). Names were converted to human gene symbols, whatever the organism studied; row order is not kept.

Genes (299): AAK1, ABCA5, ABLIM2, ABLIM3, ADAM19, AGPAT3, AHCYL1, ALDH5A1, ALG2, ANK1, ANO3, ANXA5, ARAP2, ARFGEF1, ARMC8, ASTN1, ATOX1, ATP11A, ATP2A2, ATP2B2, ATP2B3, ATP6V1B2, ATPAF1, ATXN7L1, BACH1, BCL11A, BEND6, BSN, C11orf87, C2orf69, C5orf24, CACNA1H, CALCB, CAMSAP2, CASKIN1, CASZ1, CBFB, CBR4, CCDC126, CCDC186, CCDC6, CD2AP, CDS1, CES5A, CHCHD10, CHGA, CHM, CHMP4B, CIT, CLCN4, CLIP4, CNR1, CNTFR, CNTN4, CNTNAP1, CORO2A, CPEB1, CPEB2, CPEB3, CPLX1, CSF1, DAAM1, DCAF6, DCTN5, DCUN1D4, DFFA, DIPK2A, DISP3, DKK3, DMXL2, DNAJB1, DNAJC27, DPP10, DPYD, DTNB, DUSP5, DYNC1LI1, DYNLT5, DZIP3, ELAVL2, ELFN2, ELOVL5, ELOVL6, EMB, EPS15, ETNK1, ETV1, ETV5, FAM168A, FAM229B, FAM81A, FAM8A1, FBP2, FBXO16, FBXO21, FBXO31, FBXO9, FGF1, FKBP5, FN3KRP, FNBP1, FSTL1, GABARAPL1, GCLM, GET3, GIT2, GLCE, GLRB, GPD2, GSK3B, GSKIP, HAPLN1, HERC3, HIVEP1, HOXD1, HS3ST5, HTR1D, HYCC2, IDH3G, IFITM10, IGSF3, IMPA2, INHBB, IQSEC3, JAKMIP1, KAZN, KCNA1, KCNA4, KCNC4, KCND3, KCNQ5, KCNV1, KIAA0513, KLHL20, LRRC8B, LURAP1L, LUZP1, MAGI3, MAP1B, MAP2K4, MAPK1, MARK1, MBNL1, MBNL2, ME1, MFHAS1, MFSD6, MID1IP1, MIGA2, MKRN2, MOB4, MPPED2, MRPL35, MSRB2, MTCL1, MTMR6, MTMR9, NACC2, NAP1L2, NAPB, NCALD, NCKIPSD, NDFIP2, NDUFAF5, NECAP1, NEDD4L, NEFH, NEFL, NEK7, NHERF2, NIPAL2, NKIRAS1, NLK, NPTX1, NRARP, NRG1, NSF, NSUN5, OCRL, OSBP2, PARM1, PARP8, PATJ, PCDH7, PCDH9, PCDHA4, PCTP, PCYT1B, PDE4DIP, PDS5B, PEX5L, PFKM, PGM2L1, PHF20, PI4KA, PIANP, PIP5K1C, PITPNM2, PLCL1, PLXNC1, PPCS, PPM1H, PPP1R3D, PPP6R1, PPTC7, PRKAA1, PTP4A3, PTPA, PTPRK, PYGB, RAP2C, RAPGEF4, RAPGEFL1, RASGEF1A, RBMS3, RGS3, RGS4, RIC3, RNF180, ROBO2, RPS6KA2, RTN4RL1, RYR3, SBK1, SBNO1, SCG3, SCN1B, SCN4B, SCN9A, SELENOT, SGCB, SIRT5, SIX4, SLC24A3, SLC25A16, SLC25A32, SLC35D1, SLC40A1, SLC4A10, SLC6A17, SMAP2, SMARCA2, SNPH, SOCS1, SORCS3, SORL1, SPRY3, SPRYD3, SPTSSB, ST8SIA3, SV2B, SYBU, SYN1, SYN2, SYNJ1, SYNM, SYNPR, SYT11, SYT2, TFDP2, TIMM29, TLN2, TMEM106A, TMEM143, TMEM150C, TMEM196, TMEM230, TMEM255A, TMEM47, TMEM64, TMOD2, TOMM70, TPBGL, TPPP, TRAF3, TRIM2, TRIM23, TRIM37, TRPC3, TTC9, UBA3, UBASH3B, UBL3, UQCRQ, USP33, USP35, VAV2, VSIG10, VSNL1, VSTM2L, VWA5B2, WBP2, WIPF3, XYLT2, ZBTB11, ZC2HC1A, ZER1, ZNF385B, ZNF521
Column: ncomms16079-s2.xls-Sheet1-Supplementary_Data_1
Caption: Supplementary Data 1

Paper: PMC5504285
